Paper: PMC12121860
Source: Rummagene, which extracts columns of genes from supplementary tables. Genes are given as human symbols even where the study used another organism, and not in the table's order.

Column: IJO-73-622.nxml-Table_5-Disease_gene
Genes (8): CNGA3, CNGB3, MERTK, MT-ND4, PDE6B, RPE65, RPGR, RS1
